Paper: PMC12873591
Gene lists read by software from the paper's tables and supplementary files (Rummagene). Names were converted to human gene symbols, whatever the organism studied; row order is not kept.

Column: mmc1.docx-0-Gene_Name
Genes (7): BMP2, FGF2, GAPDH, IL6, MRC1, RUNX2, VEGFA
